Paper: PMC9359093
Gene lists read by software from the paper's tables and supplementary files (Rummagene). Names were converted to human gene symbols, whatever the organism studied; row order is not kept.

Column: Table_2.xlsx-Sheet1-Table_S2_Signature_related_gene_sets_used_in_macrophage_analysis
Caption: sets associated with the above functions were described by Azizi et al. (10) ( **Table S2**)  Signature related gene sets used in macrophage analysis  Click here for additional data file
Genes (19): IL6, IDO1, KYNU, IL1B, CD86, CCR7, CCL5, CXCL10, CXCL11, IRF5, MARCO, NOS2, IRF1, FCGR1A, CD40, TNF, CXCL9, CD80, IL1A

Column: Table_2.xlsx-Sheet1-Unnamed_1
Caption: sets associated with the above functions were described by Azizi et al. (10) ( **Table S2**)  Signature related gene sets used in macrophage analysis  Click here for additional data file
Genes (46): CCL17, LYVE1, IL4R, CD163, IL1RN, TGFB1, CCL18, VEGFA, CCL24, EGF, MSR1, TGFB2, CD276, MMP9, CCL22, CSF1R, CD274, CTSB, CD200R1, ARG1, CTSA, CCL13, IRF4, CCL20, CLEC7A, WNT7B, TNFSF12, ARG2, VEGFB, PDCD1LG2, TGFB3, TNFSF8, MMP14, MARCO, IL10, CTSD, FASLG, CCL4, VEGFD, FCER2, VTCN1, FN1, MRC1, MMP19, VEGFC, IL1R2

Column: Table_1.xlsx-Non-tumor-gene_a
Caption: HCC. The calculation of the mean value and p-value was defined by CellPhoneDB ( **Table S1**)  The results of cell cross-talk from CellPhoneDB  Click here for additional data file
Genes (404): CCL1, LAIR1, PDGFRA, CD200, EGFR, JAM2, ACE2, IL4, VIP, NOTCH4, EPHB1, COL7A1, CADM1, PTPRC, BTLA, TNFRSF10B, CSF2, TNFRSF11B, F2, EPHA4, AVP, IFNG, MERTK, CMKLR2, WNT2B, CD80, ACKR3, EPHB3, GRIN2D, CXCL1, CXCR6, EREG, PF4, GP1BA, VGF, EFNB2, CRTAM, CD99, EFNA1, THY1, GDF9, FBN1, GDF11, KNG1, TNC, CXCR1, IGF2, WNT7A, CD40LG, C5, CCR3, ADORA1, ICOSLG, NTF3, APP, TNFSF4, ADORA2A, XCR1, NGF, NOTCH3, HLA-B, CEACAM1, NCAM1, FLT1, TNFSF14, JAG1, LGR4, LRP5, LAMA3, NPR3, CD6, IL1B, CSF1R, PTGIR, PLXNB2, CALCR, CCL21, CD70, KDR, COL21A1, COL14A1, SELL, THBS1, INSL3, ERBB3, COL28A1, TNFRSF10A, FFAR2, DSC2, COL6A1, PODXL, NRG2, COL5A2, FGFR2, LAMP1, CCR6, SEMA3E, TNFRSF1B, TNFSF15, DLK1, LTA, PLD2, LTBR, KIT, DPP4, RLN2, SPP1, F11R, BMP2, CMKLR1, QRFP, ANXA1, FGF7, GPR19, ACKR1, CLEC2B, VSTM1, NOTCH2, TG, SELE, COL3A1, HLA-DPA1, PDGFB, PLXNB1, AXL, COL17A1, XCL1, HLA-A, TNFRSF13B, PROS1, ACVR2A, COL6A6, PECAM1, NPR1, GH1, CTLA4, HLA-F, IGFL2, FAS, CCL25, RSPO3, WNT1, EDN2, ADCYAP1, TNFSF11, FCGR2A, COL26A1, TNFRSF10C, CXCR2, GPR37L1, SIRPA, CD48, EPHA2, IL6, VCAM1, FGFR3, CCR5, COL9A2, WNT4, NPR2, ICAM4, CXCL3, NMU, DLL4, WNT3, CXCL5, ICAM3, FGF2, TNFSF10, POMC, CD44, EFNA5, PLA2G2A, COL5A3, IAPP, KISS1, LRP6, INHBE, NOTCH1, MDK, CCR1, COL4A3, OMD, F10, TGFB1, LILRA4, GPR75, L1CAM, ANGPT2, DLL1, FN1, CXCL8, TNFSF12, GPR42, IFNL1, CCL19, TNFSF9, NTSR1, CXCL11, CSF1, ARTN, HLA-DPB1, PLAUR, CD55, CCL24, ADGRL1, OXT, CEACAM6, NCR3, COL5A1, CCR2, APLNR, TNFRSF17, TGFB2, COL10A1, COL6A2, PTGER3, EPHA3, PPY, COL8A1, TNFRSF13C, EPO, C3, GUCY2C, LAMC1, FPR2, CD40, FZD7, ADORA3, CXCL2, LGALS9, TYRO3, FLT4, SCT, PDCD1, COL11A2, EPHB2, CGA, C5AR1, CRLF2, GRN, CD2, COL18A1, SPN, RLN1, COL19A1, COL1A2, WNT2, KLRB1, PGRMC2, BTC, CX3CR1, PDGFRB, BMP10, ERBB4, IDE, TNFRSF8, CALCA, LEFTY1, CCL11, SAA1, EFNA3, PLG, FZD6, COPA, HLA-DRB1, CCL7, MIF, NGFR, CXCL12, SCGB3A1, CCL16, SEMA7A, FGF19, HLA-C, BMP7, PDGFA, ICAM1, PTHLH, FGFR4, TEK, MADCAM1, BMP8B, FGF18, WNT7B, NRG3, DSG1, ADRB2, FGF1, FGF17, JAM3, CDH1, TNFSF18, CCL2, CCR7, PLXNC1, IFNB1, VWF, CD46, COL4A5, COL6A3, EPHB6, COL27A1, COL13A1, ICAM2, VEGFA, INHBC, EPHB4, HLA-E, CCL4, CSPG4, ADM, PRL, CCR10, IL15, MST1, ESAM, CCRL2, HLA-G, EPOR, CCR8, ACKR2, TSLP, CD160, ADORA2B, DLL3, COL24A1, IGF1, MMP2, CXCR3, GHRHR, TNFSF13, CD52, TBXA2R, NRP2, MSTN, WNT5A, CD47, CCL8, PVR, HGF, COL12A1, FPR3, MET, COL1A1, CCL5, CXCL10, TNF, EFNA4, EDA, LEFTY2, CCL22, AGT, CD1D, NRTN, ADGRG5, CCL3, NAMPT, CXADR, TFF1, PMCH, CD27, EPHA1, COL4A1, CCR4, IL16, TFRC, NRP1, CXCL13, CADM3, HLA-DQB2, CD72, COL4A4, TIMP1, ALOX5, FCER2, COL16A1, COL9A3, GRIN2A, GDNF, VTN, PTN, CD28, COL4A2, FZD9, SELP, CSF3, COL8A2, TNFRSF1A, KIR2DL3, FGFR1, CXCL17, CD74, GPR37, SEMA4A, TTR, NTRK1, PPBP, COL15A1, FAM3C, FLT3, IL13, TGFB3, NRG1

Column: Table_1.xlsx-Non-tumor-gene_b
Caption: HCC. The calculation of the mean value and p-value was defined by CellPhoneDB ( **Table S1**)  The results of cell cross-talk from CellPhoneDB  Click here for additional data file
Genes (403): CCR9, CADM4, ULBP1, SLC7A1, CD36, CNR2, CCR4, NOTCH3, LILRB4, NPPC, SEMA4D, EPHB2, ACKR4, CLEC2D, CSF3, FGF9, ULBP2, ACVR2B, AIMP1, EPGN, XPR1, TNFRSF1B, CD200R1, RAET1G, IL13RA2, FLT1, LGR4, CCR8, EFNA5, ERBB4, CSF3R, EDNRA, CCL4, VEGFC, RSPO3, WNT1, CXCL16, CLEC4M, SLC1A5, EPHB1, CR2, PRL, CKLF, IL1B, RYK, KLRC2, RARRES2, IL16, PTGER4, IL1A, ADRB2, DLL4, IL17A, TNFSF13B, FZD4, CCL13, DAG1, AGER, CCL17, KDR, FAM3B, SORL1, GDF2, AREG, VEGFB, GAS6, KLRF1, EFNB3, NTRK2, IL15, ANGPT1, FZD8, IL20, IL13, GDNF, L1CAM, EPHA3, LILRB1, CCR10, CCL4L2, VIPR1, FGFR4, TNFSF9, NETO2, GLG1, HAVCR2, CD24, IL17C, CXCL5, OGN, FPR1, APP, IGF2R, PDGFRB, ANGPT4, HBEGF, FGFR2, ACKR1, CCL2, CXCR2, RAET1E, SIGLEC10, C5AR1, EFNB2, FGFR3, TGFA, FGF23, PTH2R, CSF1R, TNFSF10, CD226, GDF11, SLAMF1, PILRA, LGR6, SORT1, CD22, LILRB2, EFNB1, DSC2, FAM3C, CCL20, PDGFRA, KIR2DL1, BMP5, IL18, CD47, TNFRSF14, ADM, FLT4, CCR3, CD58, HLA-E, SEMA7A, PSAP, IDE, NTS, EGFR, EPHA1, CCL5, IGF1R, LTBR, CCL11, QRFPR, SEMA3F, SELE, CCL26, MRGPRX2, CCR7, CCR1, FZD3, HRH4, RXFP1, AMH, TYRO3, XCL1, DDR1, ENTPD1, MSTN, IL6, CD40LG, VEGFA, CCL18, CCR2, FGFR1, HRH1, SEMA6D, EPHB3, CSF2, GDF7, DLL3, INHBB, TIGIT, GHR, NRG4, C5AR2, CADM1, NTRK1, NMUR1, LDLR, ALOX5AP, APLN, CD96, CD274, ESAM, RIPK1, FGF7, GPRC5D, EPHA4, C3AR1, MRC1, ITGAL, NPY5R, CXCR4, BMP4, MICB, TNF, IL19, CCL27, BMP10, XCL2, TNFRSF25, TEK, IL33, FZD2, COLEC12, OXTR, CD177, PLAUR, CD244, TNFSF13, DPP4, ALB, BAG6, INSL3, EFNA3, CX3CL1, ASGR1, MS4A4A, EPHA2, NTF3, JAM3, IL2, MARCO, LRP1, SEMA3C, KITLG, WNT2, PTH1R, CD44, CCL7, BMPR1A, AVPR1A, KL, IL26, TNFSF11, CAMP, EPHB4, WNT4, TMEM219, KIR3DL1, ANTXR1, SEMA4C, MICA, PTPRZ1, OSM, NODAL, ROR2, PDCD1LG2, CCL28, FAS, TNFRSF17, WNT5A, RPS19, CELSR3, NTRK3, IL15RA, DSG2, TNFRSF4, MRC2, KIR3DL2, TNFRSF9, ICOS, ADGRG3, JAG2, CCL15, INHBC, SIGLEC1, CD38, ENHO, ARF1, IL34, PTPRK, COPA, BMP6, CCL3, CLCF1, TNFSF8, SPN, KLRK1, AVPR2, ADGRG5, BST2, SIRPG, CXCL6, CCL8, PDGFC, GPR35, INHBE, CD83, NCAM1, NCR3LG1, DLK1, CXCR3, NOTCH1, GUCA2B, FLT3LG, TNFRSF10D, CCL23, CSF1, IL7, IL4, PTPRR, GHRL, SCGB3A1, BDKRB1, PRLR, CALCR, EPOR, PTN, SELPLG, CELSR2, TNFRSF1A, WNT7A, EFNA4, KIR2DL3, ERBB3, MET, CD209, IL24, YARS1, SEMA4G, VIPR2, IL1RN, FGFRL1, CCR5, NAMPT, CCL14, AXL, NOTCH2, INHBA, EPB41L1, GRN, IGFLR1, KLRG1, SELL, LTB, BMP2, LIF, BMP7, SEMA3A, PGF, VSTM1, ACKR3, SIRPA, GPRC5B, CD86, IL10, GPI, CXCL12, NRG1, EDA2R, FPR3, MIF, PDGFD, AGTR1, CEACAM6, MST1R, LCK, PTPRS, CCL19, CRIPTO, LSR, TGFB1, IL11, JAG1, FASLG, CD34, KLRC1, P2RY6, MCHR1, ALCAM, ADM2, FZD5, NOTCH4, TNFRSF18, CXCL9, GRIN2C, CXCR1, BTC, FPR2, WNT3, ROR1, CD70, SMO, CXCR5, ADGRE5, SCTR, LHCGR, TNFRSF11A, TGFBR3, MC1R, GUCA2A, TNFRSF12A, GDF10, KISS1R, ADGRV1, PLXND1, HEBP1, CD80, FZD1, NGFR, HGF

Column: Table_1.xlsx-Tumor-gene_a
Caption: HCC. The calculation of the mean value and p-value was defined by CellPhoneDB ( **Table S1**)  The results of cell cross-talk from CellPhoneDB  Click here for additional data file
Genes (454): EPHA3, DSC2, PTGER3, CXCL1, C5AR1, LILRA4, COL14A1, NRG1, FLT3, TNFSF14, RLN2, CHRNA7, EFNA1, GHRHR, ICAM2, EPHB6, MET, COL5A3, CD48, AGRP, INSL3, GCG, CCR3, NPPB, COL15A1, IDE, CD80, CCR4, CALCA, GPR37, NRG2, TSLP, CCR5, COL18A1, PLXNB2, BTLA, TNFRSF17, LGALS9, CCL11, GALR1, CXCR2, PLXNC1, PYY, ICAM1, CSF1, WNT3, GDF9, COL11A2, LGR4, SIRPA, CXCL3, C5, CMKLR1, CXCL11, GDF11, ARTN, WNT3A, CD55, BMP2, COL13A1, EDA, CORT, CXADR, FGF2, TNC, CCRL2, AVP, PDGFRB, PRL, TNFRSF10A, CD6, CD40LG, FGFR2, TNFSF18, CD160, GPR42, LEFTY1, WNT7A, NOTCH4, COL17A1, PGRMC2, CCR7, HLA-DRB1, ESAM, COL19A1, TEK, COL4A5, CADM1, COL11A1, BDNF, IGF1, CMKLR2, EPHA2, EPHB4, SPN, CCL5, MSTN, AGT, BMP8B, TG, COL4A4, CDH1, PROKR1, FCER2, CD27, EPHA8, ADGRG5, CXCR1, COL3A1, JAG1, FZD9, FPR3, INHBC, COL8A2, PTGIR, WNT7B, COL26A1, COL1A2, GRIN2D, CSF3, EGF, IFNB1, GUCY2C, COL24A1, PPBP, EPO, VGF, GH2, CCL16, HLA-G, RLN1, CXCR3, COL5A2, PTPRC, PROS1, FGF10, TNFRSF10C, FCGR2A, DLK1, TNFRSF11B, TNFSF11, TTR, SELE, VIP, FGF1, LEFTY2, ANXA1, EPHB1, CCL7, ICOSLG, LEP, IL1B, SEMA4A, LRP6, IAPP, IFNA2, PTN, ADM, COL4A6, ADORA3, EFNA3, WNT5A, COL6A1, KLRB1, HLA-DQB2, TNFSF10, LTA, HLA-E, CD46, CER1, NTRK1, TFF1, CCL25, GLP2R, GP1BA, HLA-B, NOTCH1, FGFR3, WNT2B, DPP4, HLA-F, SPP1, CCL22, CD74, FZD6, INHA, EPHA1, IFNE, ADGRV1, NPR2, HGF, CD70, EREG, CXCL12, CEACAM8, COL27A1, CD72, MST1, COL6A3, GDNF, MMP2, CRHR2, THY1, JAM3, EPHB3, TBXA2R, CXCL2, VWF, POMC, TGFB1, MDK, TIMP1, CCR6, L1CAM, XCR1, LAIR1, C3, TNFRSF1A, NTF4, EFNA4, TNF, GPR75, HLA-DPA1, GRIN2A, SELL, CADM3, COL2A1, CD40, PMCH, IL13, PVR, APELA, ADORA2B, F11R, SCGB3A1, TNFSF4, GRN, NMU, ANGPT2, COL16A1, NTF3, NPR3, NOTCH2, COL21A1, CSF1R, ALOX5, KIT, CEACAM6, HCRT, ACKR1, CXCL17, GIP, TNFRSF13C, ADORA1, KDR, ACKR2, VSTM1, CEACAM5, TNFRSF13B, WNT4, COL5A1, CD47, NRP2, COL4A1, EFNB2, DSG1, COPA, TNFSF13, GALR2, GPR37L1, PF4, CRH, TGFB2, CCK, PTHLH, CD52, OXT, LAMA3, NPPA, KISS1, CRTAM, IL15, NPR1, DLL4, LGR5, IGF2, NRTN, SCT, FGF4, CTLA4, DSG2, COL4A3, PLAUR, ACKR3, IL6, CD44, NCR3, PLG, CX3CR1, FGF19, CRLF2, ERBB3, EGFR, VTN, GH1, TFRC, EPOR, PDGFB, FGFR4, THBS1, PLXNB1, FGF18, PDCD1, CCL1, CCR10, NAMPT, CCR1, FGF17, CD200, IL16, GPHA2, APP, F2, XCL1, TNFRSF8, IL4, CD2, COL6A2, PLD2, FGF7, PLA2G2A, SSTR1, EPHB2, COL10A1, PPY, CCL3, CD99, CEACAM1, CXCL5, PDGFA, SEMA3E, GPR19, CALCR, IGFL1, NGF, TYRO3, ACVR2A, GAST, RSPO1, SELP, CCR2, IFNL1, ADCYAP1, FN1, HLA-A, CCL19, COL28A1, INHBE, COL1A1, LAMP1, GRP, PDGFRA, RSPO3, HLA-C, FGFR1, COL22A1, HLA-DPB1, FFAR2, FLT4, CCL2, ADORA2A, SEMA7A, KIR2DL3, MADCAM1, LTBR, IFNG, CD1D, ADRB2, RSPO4, FBN1, FZD7, CCL8, FPR2, FLT1, COL4A2, WNT2, COL12A1, CXCL13, KNG1, COL6A6, CSF2, FAS, ICAM3, COL9A1, ROS1, PODXL, AXL, BMP7, DLL3, OMD, CXCL10, VEGFA, CCL4, LAMC1, COL9A3, FGF5, EFNA5, TGFB3, LRP5, UCN, QRFP, CXCR6, ICAM4, GHRH, TNFSF12, TNFRSF1B, JAM2, TNFSF9, RYK, CD28, VCAM1, APLNR, COL9A2, NGFR, CCR8, CCL21, ACE2, CLEC2B, DLL1, EDN2, IGFL2, NRP1, CALCB, SAA1, CXCL8, TNFRSF10B, MIF, CCL24, FAM3C, NTSR1, CSPG4, NOTCH3, PECAM1, EPHA4, GAL, COL7A1, ADGRL1, RSPO2, CD8A, NCAM1, MERTK, TNFSF15, COL8A1, F10

Column: Table_1.xlsx-Tumor-gene_b
Caption: HCC. The calculation of the mean value and p-value was defined by CellPhoneDB ( **Table S1**)  The results of cell cross-talk from CellPhoneDB  Click here for additional data file
Genes (456): MCHR2, NPPC, SSTR1, NOTCH3, OSM, CEACAM5, FGF7, CLEC2D, CCKBR, LGR4, CSF3R, CD24, ADGRG5, C5AR2, C3AR1, GDF3, ULBP1, MSTN, ULBP2, PTPRK, RSPO2, PTN, IL21, OXTR, PRLHR, INHBC, ANGPT1, NOTCH4, NMUR1, FPR1, MC1R, FAM3B, PTPRS, CEACAM8, CSF3, ADGRV1, IL34, TNF, NGFR, P2RY6, CCR5, CADM4, GRN, ARF1, ENHO, SELL, RAET1G, GHRL, IL15RA, BDKRB1, DSC2, LRP1, EPB41L1, AGER, SEMA3F, CD96, TNFSF13B, ASGR1, FLT1, LDLR, WNT5A, SLAMF1, GUCA2B, TNFRSF14, EFNA3, NODAL, EPHA6, TNFRSF1A, BST2, ULBP3, ROR1, MC4R, CD40LG, SEMA7A, GDNF, TNFRSF17, GALR1, CXCL16, GDF6, RSPO1, KIR2DL1, CCL18, SCGB3A1, TNFRSF12A, CD200R1, KIR3DL1, IGF1R, AGTR1, WNT7A, CCL13, LEPR, LGR6, TEK, PLXND1, FPR2, FAM3C, CRIPTO, IGFLR1, XCL2, RARRES2, FLT4, CD1D, SELE, HGF, ROR2, DLK1, XCL1, EDAR, VSTM1, NRG1, EPHB3, CD274, CCL3, LCK, VEGFA, IL15, HBEGF, KLRG1, F11R, JAG1, CXCR2, CLEC4M, NTF3, PTH2R, AVPR1A, LILRB4, PGF, SST, NCR3LG1, CD58, ADGRG3, ACVR2B, NTF4, IDE, APP, KDR, BMP7, TNFSF10, NPY1R, HEBP1, JAG2, CXCR1, GLG1, IL5, TNFRSF10D, TNFSF13, PSAP, PILRA, IGF2R, CD83, EPHB1, CCL17, MS4A4A, FGF23, DPP4, DLL3, SIGLEC10, CD47, HAVCR2, OSTN, CALCR, CXCL9, PDGFRB, FZD4, MIF, FZD5, ENTPD1, SIGLEC1, WNT3, IL13RA2, CXCL12, RIPK1, CD34, INSL3, KITLG, TYRO3, SCTR, IL4, CX3CL1, FASLG, CCL19, IL24, ALB, CCL27, CCL4, LTB, LTBR, GALP, FZD2, CCR8, KIR3DL2, GUCA2A, GPR35, ADGRE5, FGFR3, NPPB, KLRK1, MET, SPN, TNFRSF18, TNFSF9, CCR4, LIF, BDNF, IL19, MICB, GDF5, CD177, TGFB1, SIRPG, TGFBR3, CCR9, SLC1A5, PLAUR, ADM, ACKR4, GHR, CD80, EDNRA, AREG, KIR2DL3, TNFSF8, CELSR3, RAET1L, FZD3, IL17C, IL17A, KL, TGFA, PTPRZ1, PDCD1LG2, IL1A, NCAM1, TNFSF11, APLN, ITGAL, CNR2, COLEC12, CCL7, EPHA8, MCHR1, DSC3, IL7, ANTXR1, IL1B, FGFRL1, CCL28, SEMA3A, PTPRR, CR2, CD44, CXCL6, CSF1, BMPR1A, MRGPRX2, SMO, GPRC5B, BAG6, CCL11, CD209, OGN, BMP5, CXCR5, ALOX5AP, NPR1, TNFRSF25, NOTCH2, GDF11, NTS, RSPO3, FGFR1, IL22, CAMP, PTGER4, CKLF, IL16, MRC1, SORL1, PDGFD, DDR1, ADRB2, NPR3, CSF1R, IL18, NTRK1, GDF7, AVPR2, CCR10, EFNB2, FCRL4, TIGIT, SEMA3C, FGF9, FGFR4, VEGFB, IL9, GCG, PRLR, NTRK3, PDGFRA, ADM2, CXCR4, ACKR3, EPOR, ACKR1, DSG2, GPRC5D, L1CAM, KLRF1, GAS6, PROK2, FZD1, KLRC1, KISS1R, VIPR1, NOTCH1, EPHB4, GHRHR, TNFRSF4, CD22, PRL, SLURP1, NTRK2, CXCL5, UCN3, IL6, CCL4L2, IL10, EGF, IL13, CCL14, HRH4, FZD8, PTH1R, IL2, LILRB2, ESAM, CCL5, TNFRSF1B, CCL15, EPHA5, FGF5, FGFR2, MARCO, BMP6, SLC7A1, VIPR2, RXFP1, QRFPR, AXL, EFNB1, IL11, SEMA4G, INHBB, IL33, KLRC2, GPHA2, CCR3, EPHA2, ALCAM, SEMA4C, CELSR2, CEACAM1, RAET1E, FPR3, EPHA3, AIMP1, CRHR2, GRIN2C, CLCF1, EPHA1, UCN2, MST1R, JAM3, SEMA4D, HRH1, CEACAM6, WNT4, IL36B, EDA2R, IL1RN, SIRPA, RPS19, EPHB2, EFNB3, PDGFC, BTC, RSPO4, NETO2, MRC2, CD244, NPY5R, FAS, CADM1, AMH, ERBB3, ADCYAP1R1, BMP8A, CD226, IL26, YARS1, IL20, SELPLG, TNFRSF9, NPR2, HCRTR2, DAG1, WNT2, CCL2, EPGN, LSR, INHBA, WNT3A, CCL8, SEMA6D, EFNA4, CCR1, TMEM219, FZD10, GAL, DLL4, HLA-E, C5AR1, EFNA5, GCGR, EGFR, ANGPT4, LILRB1, TNFRSF11A, MICA, SORT1, BMP4, CXCR3, EPHA4, CCL26, CCL23, GDF10, CD70, XPR1, CD86, CCL20, ICOS, VEGFC, INHBE, CCR2, IL36G, GRPR, BMP2, CSF2, GPI, CCR7, APLNR, COPA, CD38, NAMPT, FLT3LG
